Source: Rummagene, which extracts columns of genes from supplementary tables. Genes are given as human symbols even where the study used another organism, and not in the table's order.

Genes (37): S100A7 NDRG2 BIRC5 ISG15 CKS1B PDE4DIP KRT5 S100A2 SLPI UGT2B28 DSC3 S100P SULT4A1 ODAM TOM1L1 CLDN8 DIO1 NME5 MX1 DNPH1 SCGB2A2 PSMD3 VGLL1 COL2A1 ORM1 TXNL4A S100A14 COCH S100A8 SERPINB5 SLC7A5 CXCL13 MYBPC1 IFIT1 CRABP1 SERPINA1 IFI6
Column: 13059_2015_675_MOESM13_ESM.csv--Unnamed_0

Paper: PMC4471934
